Paper: PMC13802127
Gene lists read by software from the paper's tables and supplementary files (Rummagene). Names were converted to human gene symbols, whatever the organism studied; row order is not kept.

Column: v1.xml-Table_1-F; v1.xml-Table_2-F; v1.xml-Table_3-F
Genes (6): ATP5PF F2 F3 F5 F7 F8
